Paper: PMC8456125
Gene lists read by software from the paper's tables and supplementary files (Rummagene). Names were converted to human gene symbols, whatever the organism studied; row order is not kept.

Column: Table_3.docx-0-Unnamed_0
Caption: upregulated and 2 were downregulated in the NEUROG3+ cells compared with other cell types (**Table S3**)  Click here for additional data file
Genes (138): ABCA4 ABRA ACCS ADAM2 ADCYAP1R1 ADGRD1 AGTR2 AKR1E2 ANGPTL3 APOA1 APOC3 ASGR1 ASGR2 ATP2B3 ATP2C2 AZGP1 BHMT BLK BMP7 BNC1 BRINP3 C19orf38 CACNA2D4 CALCR CDRT15L2 CLDN5 COL11A2 COL2A1 COL4A5 CR2 CRISPLD1 CSMD1 CXorf58 DCDC1 DCHS1 DDIAS DOCK8 ECEL1 ECRG4 EPHB1 ERVW-1 ESPN FAM13C FAM217A FBXO47 FRZB GALNT16 GASK1A GFAP GHRL GJB7 GLYCTK GP5 GRAMD2A GSX2 H1-6 H3C3 H3C6 HLA-DPA1 HLA-DQA2 HRH2 HSF2BP IFNA17 IL12A IL17D IL1RAP ITGA2B ITIH1 KCNG1 KCNIP2 KCNQ5 KRTAP12-2 KRTAP2-3 KRTAP2-4 LAIR2 LIPJ LMOD3 LRRC75A MEGF10 MEGF6 MEP1B MFAP4 MROH7 MSLN NBPF11 NDUFAF7 NEUROG3 NFE2 NOTUM NPIPB12 NRG1 OLFML3 OPRK1 OR4F3 PCK1 PCSK6 PDE2A PERM1 PGAM2 PHACTR3 PHGR1 PIK3R5 PNPLA3 POLG2 PPIH PRELID3A PROX1 RGCC RHBDL1 RPRM RSPH9 SAMSN1 SASH3 SAXO5 SCN5A SFTPC SHLD3 SLC18B1 SLC7A9 SMIM45 SPATA31D1 ST8SIA6 STX1B TAAR6 TAS2R5 TBC1D31 TF TLDC2 TM4SF5 TMCC2 TMEM190 TMEM229A TRIM42 VAV1 VTN XRCC2 ZNF225 ZSCAN31
